Gene lists read by software from the paper's tables and supplementary files (Rummagene). Names were converted to human gene symbols, whatever the organism studied; row order is not kept.

Genes (1561): B3GALT5, BMERB1, APBB1, ENKUR, CACNA1C, RNFT1, CEP126, SGK3, CCND1, SLC60A2, ABCA10, ZNF740, HSPA4L, CHAC1, TGFB2, TBC1D8B, PROM1, TOP3B, CENPC, PIK3C2A, ACOT12, STK38, ERP29, FRMPD2, TRPC6, TEX2, IGF2BP3, UBP1, CMTR1, PURB, TXN2, ATP6V0B, DIPK2B, DGKG, CARNS1, ZNF587B, MLIP, MPHOSPH9, HPCAL4, CAPN3, MSH4, RAMP1, EHD1, NEURL1, DIAPH2, NHERF2, SAE1, RAB39A, ATP2B2, CCNB1IP1, ARHGAP19, SLC40A1, MFAP3L, TMEM132A, HUS1, ICA1L, ZNF501, PISD, CXCL12, RTL8C, CYP2J2, ZNF117, PPP1R8, GHDC, RANBP3L, SPICE1, GNPTG, PLEKHA5, CNEP1R1, FHL2, RFPL2, FNTA, SP1, RNF125, PIGP, SPI1, MTUS1, SPOPL, ZNHIT1, ELOVL5, CCT3, POLRMT, HES6, VPS51, NDUFB6, ADCY4, METTL26, CCDC148, LRRC23, C10orf90, NNAT, CD320, SLAIN1, NEIL2, ZFP37, THAP1, NAV3, MAP4K5, NCKAP5, TYSND1, FYN, GPR19, GNG7, ATF2, GNB2, DCDC1, MATK, SS18L2, HR, RBL1, ZNF44, IKZF2, ZNF585B, FRYL, RNF181, PLCG2, DPH1, SLC39A12, BCL2L2, RAB11FIP5, MARVELD2, BOLA1, ADRM1, SIVA1, NIPBL, SIRT6, CDH19, ECHDC1, ATP6V0C, IER5, PLPP4, RAI14, CEP95, ABCA9, AP1G1, KLC2, ECT2L, NAPRT, ZNF148, TMEM267, NOC4L, FEM1C, BCDIN3D, STUB1, TCEAL3, HPN, CDH12, RAD23A, SOD2, ZNF8, APOE, HVCN1, GPR179, APOO, ATP5IF1, GVQW3, NAP1L5, CHST6, ZNF852, ACO2, WASHC3, RRAS2, IRF2BPL, KIF7, LRRFIP2, DCAF6, APRT, CNDP1, HEPACAM, ZNF558, GAPVD1, GMNN, POC5, ALKBH4, ZNF660, HS6ST1, LGALS3BP, CHCHD1, BID, LRIG3, AGMO, ENSA, GLRX5, IMP3, INVS, MARK3, UTP18, AKAP9, CLEC4G, SELENOP, PPP1R37, ZYX, ADAMTS15, IFFO2, ALG11, HOMER3, LHX6, LIPT1, NOSTRIN, CROT, PLCG1, LYPLAL1, PNRC2, LRRC8D, FLT1, ITPRID2, BBLN, SEC16A, GOLGB1, TMEM129, TAFA2, MAS1, GADD45GIP1, RALGDS, RHOQ, ERCC5, MIS18BP1, SERAC1, PCDHGA6, PRPS1, PDXP, TAB2, ERF, CCDC12, TARS1, APOD, GINM1, ADAR, SMAD7, CLEC9A, PLA2G7, OTUD6B, ATP6V0E2, SNX15, CAPRIN2, UTP6, ARHGEF35, EAF2, DNAJC5, DDR2, KY, NAT14, ORAI2, DUSP3, SCAND1, PLCB3, ELOVL7, RFXAP, FAT4, PSMD7, PPIF, VWA3A, EXOSC3, ATP5F1E, LMNB2, ENTREP3, CPLX2, RAB3B, FASN, PRIM1, GAS2L1, CCDC88C, DERL1, PHB2, AOAH, FAHD1, MLF2, PPP1R35, NKX1-2, CCDC85B, MFN2, TSSC4, HNRNPF, PXK, EXOSC6, POGLUT3, SLC22A5, MLLT3, NUCB2, MED13L, SCAMP4, SLC9A9, ERI1, PLPPR1, RRS1, BLOC1S3, SPHK1, ASB13, UNC80, SSRP1, CHGA, MYT1, GARIN1A, CNOT6, KLRC4, CCDC158, NEURL4, PEX5, ARHGEF33, PLXDC2, PGM5, M6PR, KCNT1, RETREG3, RTP5, PIP4K2A, PPP1R14C, ANGPT1, FKBP8, NFIB, GPR63, HTR1E, MTF1, TF, SORBS2, ZNF503, PTGES2, UBTF, RHOBTB1, SNX9, SNF8, SUPT20H, FNBP4, SNRPD1, SMIM17, PON2, RAC3, GPR183, XTBD1, FLACC1, FERMT1, EVI2A, NFIX, PHACTR4, ZNF433, TRDN, CDC14A, VAPA, TEAD4, TRA2A, CETN3, ANKRD54, REP15, E2F5, ZNF532, EMP2, MYOT, SLC16A1, GAB1, RNF227, PET117, SMIM29, IMMP1L, PCP4L1, TUSC1, NXPE3, GCNT4, MPLKIP, SNCB, OPRD1, RASD1, DIP2C, SNX16, PPP1R16A, PRELID3A, TOLLIP, CBFA2T2, MX1, CORO1A, DBI, MTBP, ARHGAP29, TTN, ZNF510, CCDC106, GPR4, COX7C, USE1, DTNBP1, SRSF9, H1-10, COPZ1, LYST, EXOC6B, ACSL6, PCK1, CEP295, RBM26, COMMD10, PIM3, MMGT1, CDKN2D, SLX9, EPPK1, ERCC6L2, USP28, GCHFR, VWC2, SSBP2, TMEM258, NGB, SOD1, CALY, SPPL3, NGLY1, METTL18, MTX3, SNX14, WARS1, ITGB1BP1, CINP, BAG2, POLR2E, GPR180, RAPGEF3, ZMYM1, MOSPD2, NCBP2AS2, MEIS1, GLRB, TRIM52, CABIN1, LACC1, SNCG, PLEKHO1, ARC, LPAR1, TGFBR2, RNF138, OPALIN, ACSL5, RORB, LRAT, MYH14, SLC3A2, RBMXL1, TYMP, DPF1, CR1, ABCA6, TMEM178B, TREM2, SLC26A9, SIX4, CCS, ATP13A2, CEP43, USH1C, IL3RA, FBLL1, VN1R1, CEMIP2, ACOT7, KATNIP, PLEKHH2, SULT1C4, NOMO1, RHEB, SNRPA, MARCHF2, VEZF1, NPAT, FSCN1, ABCB1, ARF5, ZNF23, ZBED11, BCAR1, HHIP, BTBD6, KCNH8, UQCC3, ZNF619, MYEF2, VSTM2L, KCNA2, CS, DNAI4, PSMB10, TNFSF4, ERCC4, TOP6BL, COA3, FAIM, BMP2, SLC25A51, TUBA4A, RPRML, SNRNP48, BIRC2, C2orf76, SLC5A11, ZNF644, WDSUB1, GRN, CNOT4, CAMK2N2, FAM177A1, LDOC1, APOL2, RFTN1, IRAK4, LRRIQ4, PI15, PTBP2, THEM6, TMEM135, CCNQ, ARHGAP21, SH3D19, SLC16A9, PKIG, EHBP1L1, USPL1, PNKD, SSBP3, CDK6, RASGRF2, COL5A3, TRMT112, ZMYM5, PTH1R, SPATA7, CCNYL1, ZFYVE16, FMNL2, PDPR, KMT2A, PET100, SMC5, MBOAT2, SMARCE1, ORC3, VPS54, C12orf57, FA2H, CLIC2, CHI3L1, NAA38, TMEM26, SLC27A6, PCDHGC3, ZFTA, RPRM, RAB3A, PTGS2, LRP11, ZNF354B, BBC3, PDS5B, KRCC1, CCDC117, ZNF205, SUCO, POLR2L, TLR3, SYCP2, NDUFS6, RIBC2, USF3, SNRPF, LMTK3, SDF2, SACK1D, QSER1, TBC1D10A, NDN, LY6E, LAMTOR4, SLAIN2, UROD, SYT14, GCAT, NBEAL2, C11orf96, ZNF638, FERMT2, KCTD6, ODR4, SULT1B1, SERPINE1, RGS16, CTBS, NUFIP2, PPP1R26, PCYT2, ASRGL1, COTL1, CLEC2L, TRIM64B, LCN10, CAMKMT, COX8A, LIMK1, TRIP11, TCF12, IRF2BP1, FN3K, EFNA3, CSNK2A2, TGFB1I1, ZDHHC24, ZNF354A, FUT9, MORN4, AGPAT4, BAG3, TUT4, SNX19, AK1, SLC35D2, ZNF567, RDX, GSTP1, UMAD1, BCAS2, SHD, KLHL11, ZNF582, ZFHX3, HNMT, MPC2, SMYD5, NOXA1, MARF1, ARPIN, ASB5, KDM4C, DNAAF11, JMJD1C, R3HDM1, BET1L, CERS2, EHD3, RBM43, TMEM141, NUBP2, SUMO2, EVI5, STON1, NPFFR2, GABRD, NEMP1, SLC14A1, RPAP3, EVI2B, SRGAP1, MAGI2, C10orf105, NOL3, CORO1B, KLHL32, ZNF391, HRAS, MRTO4, TEDC1, TAF11L6, MEOX2, FCHO2, PARN, PIGH, HMGN1, PIGV, KIF13B, DIPK1B, GON7, CFAP410, EP400, ZNF563, NR1D1, KANSL1L, DDX6, PTPRN, CCDC59, PCDH15, ZNF146, ZNF444, PDS5A, RAB5C, CFH, FAM114A1, CBR1, NDUFS8, FAM131A, PPM1A, TTC14, CTNNAL1, ADA, TP53TG5, C9orf43, CD2BP2, LRRTM4, ZNF217, IRGQ, NR2C1, ZC3H14, SOS1, LIN54, LYRM7, KIF6, SLC25A6, ZNF728, SUCLA2, FAM135A, BHLHE40, REEP2, TMEM123, ZNF211, AMH, TTC19, IQCJ, PAX6, CISD2, INTS6, ZNF70, STOML1, DCTN3, DMTF1, MED12, EXOG, NDUFC2, HAMP, RALB, DCLRE1C, ZBBX, ZBTB17, NWD1, ESRRA, PPP2R3B, NUP43, SRP19, GFOD2, IPO11, SORBS1, SEC13, KCNS1, SPESP1, PIERCE2, CITED1, OMA1, SETD1A, AKT1S1, SIPA1L1, ADAMTS18, MINPP1, MIEN1, SNAPC1, SLC30A10, TAGLN3, PPP1R3F, PDCD5, SLC6A9, APLN, DIPK1C, ZNF316, APOBR, ZNF428, TTLL11, DYRK3, CFAP96, HNRNPLL, RFTN2, ADM, GNG12, CCNE2, NTRK3, CFAP70, TET2, PC, XRCC1, DPYSL4, TAF5L, DNAJB1, PSAT1, PRKD3, SLC26A2, LRP2, ARHGEF4, CCDC184, NPPC, MTFP1, BAZ1A, ZNF844, CDK11A, PIAS2, EIF4E2, DNAJC2, ACAA1, RND2, SART3, TET1, CP, SBF2, USP49, CD22, PDK4, UBALD2, FAXDC2, TUFM, DRD5, PSMD5, ATF7, PPP1R14A, KIAA2013, ZNF302, CPS1, NFE2L2, GPC4, IFI35, PSMC4, EIF6, FAM171B, GNB1, STOX2, CLEC19A, ANTKMT, DENND5A, HAPLN4, MDM4, ANLN, XRN1, UNG, LRIF1, ZNF285, LURAP1, CLK1, MYPOP, CCDC159, C1S, RAB7A, DENND4C, TAPBP, G2E3, C3, UCP3, NAB2, CCND3, ARMCX6, LRP2BP, UCK1, CITED2, PIM1, SYS1, CENPQ, DIRAS1, FCGR2B, MYBPC1, HES4, FCF1, TMED4, USP31, RESF1, PCGF6, CPAP, BUD23, TRMT10A, VEGFD, PMAIP1, CBX7, LRRIQ1, TGDS, GRAMD2B, SLC25A29, CTNNBIP1, ADGRA1, ARL3, EPN1, NOVA1, PRXL2B, GPC1, VAPB, NLRP1, TLR4, DNAJC24, GUK1, ZSCAN26, POPDC1, PSMC3, TXNDC16, ADORA1, GADD45G, CDC14B, HHEX, CRACR2A, MOG, EIPR1, HIRIP3, STON2, FZD4, ZNF555, CLEC2D, AP1S3, MOBP, UCKL1, ATXN7L3, TIMP1, GDAP1L1, GXYLT1, HDGF, NIPAL4, ZSCAN5A, CIMAP3, PRIM2, POLR2A, C4orf50, TTC9C, TRNP1, FER, RNF126, OTUB1, NICOL1, KIAA1958, CXCL14, POLR2F, CCP110, CENPX, PNMA6A, NEO1, GTPBP10, PLEKHJ1, MAGEE1, TMPRSS5, S100A6, LENG8, ARMCX3, IFFO1, ZSCAN12, ABI3BP, SCO1, SHC4, SDC3, TUBD1, LMNA, CTSZ, CCDC82, FN3KRP, NRSN2, DTD1, CCDC66, PMP22, NPTXR, CHRAC1, PCDHB11, ST8SIA1, COPRS, PCSK1N, CCDC77, GPR37, SNRPA1, TRIM41, GATD1, MSTN, STK17B, PLP1, TXNIP, C6orf120, TRPM7, AFF1, PCF11, DCXR, ZFR, CTNNA3, HYDIN, PEX5L, UTP14A, FBXO33, EGFL7, LRRC66, VPS37D, ZNF608, ABCA2, BAG1, FDPS, SEMA3D, ADIRF, NDRG4, ICE2, RIPK2, ADGRF5, BTBD7, ERI2, DYNLL1, CCK, SETD6, PVALB, GADD45B, NGRN, DNAJC22, CDK19, ZNF354C, RSAD1, COPE, KIAA0825, ENDOG, GIPC1, FAM50B, BIRC3, BACE2, NFIC, SLC25A22, CEP192, ZNF665, GAD1, SNX21, CCNA2, CEP162, NOP56, SH3GL1, PPA1, TASOR, FOLH1, C21orf91, MMP17, SELENBP1, ATAD2B, ANP32B, COL5A1, AFF2, CEP104, SCAF1, ATF7IP2, ERLN, CLIP2, UBASH3B, CACNB1, ZNF280D, CALCOCO2, OPCML, CLSTN3, SHTN1, LYVE1, CDH6, MRFAP1, GAMT, ABTB1, FBXO2, ZBTB49, DNPH1, ADAM10, CEP295NL, LRRC53, ZNF322, TEX15, C3orf62, FXR1, PCM1, CYGB, SV2C, VCPKMT, OXER1, CENPS, PELI3, REXO5, STXBP3, POC1B, PCSK6, SLC2A13, MAPKBP1, PPP2CB, STOX1, PAPOLA, HTR5A, ANKRD65, CLTB, FAM161A, PIEZO2, RSAD2, C2orf92, PLAAT3, NTMT1, DST, ING1, TPRG1L, CNOT12, ENO1, SOD3, PAK2, NMNAT1, C3orf52, URB1, TIMM10B, KANK1, SERPINA1, DOHH, PPP1R12A, PLA2G4A, QPRT, CDV3, SH3BP5L, GLRX, BLCAP, FLI1, CHP1, CCDC110, CYSTM1, ERBB3, ARX, KEL, ABCA8, RFX7, CEP350, ANK1, FRMD4B, RAP2B, SKIL, STX1B, IRAK1BP1, ACTN4, CLCA4, NCOA1, SLC66A2, CPLX1, TAP2, ASPNAT, ZNRF1, AKT1, SHOC2, CBLB, SINHCAF, COX11, NCDN, LYG1, RRBP1, SBF1, ZSWIM9, DRAM2, SYT5, MANEA, RNF130, NDUFS7, NHLRC2, ARMC5, KIF25, PHLDA1, COX10, PACC1, C2CD2, ZNF280C, SUPT5H, OOSP4A, NDUFB7, DHRSX, WDR43, SRRM5, CFAP418, DUSP22, ZNF577, FAM228B, GNA13, RBBP8, STX19, DSCAM, C9orf78, ECSIT, SEPTIN9, OAS3, REEP3, KCTD13, VWF, PHC3, ZNF300, C19orf44, CXXC5, AASDH, ARB2A, PRTG, RBM42, INAFM2, DDX50, FOXL2, PABPC4L, RAB13, SENP6, SEMA4D, ADAMTSL1, DCTPP1, FOXJ1, ONECUT1, PA2G4, ZNF83, EBPL, CDHR3, SLC17A7, POLK, INTS4, KRIT1, NUDT16L1, EMCN, CCDC122, MIPOL1, TULP3, GTF2H4, TAP1, SDHA, CHMP1A, TMEM242, MED13, ABCG2, PPP4R2, UNC5C, CASP8AP2, GUSB, UPF3B, EPDR1, AVIL, ANKRD9, ZNF415, KLRC3, MCRIP1, ACTR3, EFCAB14, CX3CL1, TNS2, ZNF143, EMX1, SNRNP27, PIBF1, SMCHD1, LRRC34, ABCC9, P2RY11, CNOT6L, VOPP1, DBNDD1, TIMM17B, TMEM208, WDR70, GON4L, CAMK1, NYAP1, AP3M1, BRI3BP, P3H1, MORC3, ZNF678, BAIAP2, FAR1, ZC3H8, FAM227A, PTPN12, GULP1, PNMA2, ECH1, TPK1, SH3GLB1, ST8SIA6, KIF19, SP3, PSMG3, TMEM160, NDUFS5, HYCC1, MOV10, CNTN2, HSPB2, RASGRP2, SLC22A17, FASTKD1, IER2, LINS1, CXCL5, ATP11B, NOSIP, POLG2, ENPP2, TEP1, TRIM59, EGFR, ZNF667, CFAP36, KIAA1328, BMAL2, ALMS1, TFPT, THSD1, LPAR3, PAFAH1B3, GPBP1, ESCO1, DGCR2, CMC4, ZNF26, BLVRB, CPNE5, CYTH2, ATPSCKMT, PRPF39, LEF1, OPRM1, DSCAML1, KMT2C, OPA3, MAML2, GRB14, SLCO1A2, TMEM109, MPZL1, CHLSN, ACKR3, MMS22L, F2RL1, UQCC4, GNPDA1, TMTC3, PFKM, VASP, GAB2, ZSCAN31, HOMEZ, METTL25B, VPS18, GPS1, TSPO, LGALSL, PPP5C, DNAH7, OCLN, ZNF552, FBXO25, UGGT2, SPAG1, TMEM179, ARHGDIA, EPB41L4A, ST7, CAPZA2, HSD11B1, CCDC14, ATP5MC1, PWWP2B, NIPSNAP1, UBXN2A, SRRM1, LBH, C2CD4C, LETM1, TMEM63A, STYXL1, SEC31B, NDUFB9, ISG15, REEP1, EIF2B4, ZNF782, SNRPB, FXYD7, SLX4IP, TYW5, RFX4, USP25, UGT8, DNAJC10, UBFD1, MED25, RELT, SPATA6L, NFAT5, IFNAR2, SELENOF, PURA, ROCK1, MRC1, TMEM240, MNS1, SOS2, CPED1, CPNE3, ZNF227, TSC1, SENP7, MYL6, ZNF225, SLC52A3, MAML3, CAST, IER5L, JPT2, YIPF1, RNF44, FBXL15, CSNK1D, ZXDC, MYCT1, LCA5, SLC12A2, LRRC3B, NKD2, ZNF219, NUP210, NME3, SST, LEPR, ZNF580, LRRC63, TMEM235, NOL8, AURKAIP1, ANKRD49, LRRC8C, MRFAP1L1, P2RX7, OSGEP, ZNF883, PDE3B, LCORL, ZNF514, NAPG, MT1G, ATP6V1C2, STPG2, ZBTB41, EIF2AK1, H1-5, RBM3, SELENOT, ARPC5, FYCO1, JRK, BBX, CD14, CCDC71L, GNG13, ITGB3BP, PCDHB13, C1QTNF4, NDUFA13, PNMA8A, SRSF5, B4GALNT3, FAM163B, LRRC47, MYOM1, SLC9D1, PSMD9, GOLGA7, PALMD, DOCK7, CCDC121, ENTPD4, ZDHHC6, FOXO3, P4HB, DHX30, TSFM, DOCK10, CNTLN, PLEKHH1, NKAIN4, RIMS3, APOL1, RAB24, BAZ2B, ZC2HC1A, S100PBP, KCTD4, ADPRS, EXOSC4, CYB5D2, FAM107B, SPATS2, C2, SLC33A2, LSM8, THOC1, NDUFS1, TTYH3, HAUS6, MAP2K2, UPRT, ANAPC11, ZNF605, APOC2, LYRM1, IQCN, NUDT14, PCDHA12, SHC3, PGAM1, ARHGEF17, TCEANC2, FBXO44, MGAT5B, COG7, RNPC3, PHF3, APOL6, C6orf52, MOB3C, PCDHA2, ADCYAP1R1, ZNF132, TECPR1, CEP112, LZTS3, CFAP54, ZSCAN16, POLQ, STXBP4, INTS3, THAP2, SCO2, TWF1, ZMAT1, NDUFA7, MAGI1, TRAPPC5, CTNNBL1, PCDHB7, CCDC160, FIRRM, PAIP2B, DNAH14, GPX4, IDH3G, BAALC, TPGS1, ITSN1, LBR, ST18, PRRC2C, CKS1B, TMEM138, RAB11B, ZC3H7A, KCNJ4, SERF2, PIN1, SNN, SP4, INTU, EHD2, FCGBP, PARP10, TSPYL1, AP4S1, SORBS3, TRIQK, FSD1, ITPK1, TAF4B, CDKN1B, SIRT4, CRYZL1, CTBP2, R3HCC1L, PACRGL, SCN1B, P2RY2, WDR49, HIGD2A, MTRF1, FKRP, TMEM144, NUTF2, LAP3, PROSER1, FAM43B, UBE2G2, FRG2C, C1QA, SERPINF2
Column: 401_2026_2981_MOESM1_ESM.xlsx-E4_vs_E3_LB-_L5-Gene

Genes (1247): ACSL5, ZNF428, MNS1, LMTK3, PCDH11Y, DERL1, STXBP4, NBEAL1, CAST, ZNF226, RAD23A, AMACR, SLC32A1, ABCC9, SRSF9, PPP1R14C, CYP7B1, FSTL5, MYO1D, PLD1, TBC1D31, ZBTB37, VPS18, GAS2L1, CHP1, IDH3A, PEX5L, USP40, STOML1, KLHL9, AP1B1, SETD1B, HIGD2A, PDE1C, ZC3H12C, PARN, TUSC1, SELENBP1, WWP1, SLMAP, SHLD3, SCAMP5, RGS12, NDUFS2, ZSCAN26, GLRX, ZNF605, DGKZ, CEP295, USP25, EXOSC6, TMEM123, KIF19, CASP8AP2, FBXO7, RALGDS, DUSP18, TAS2R4, ARPC5, NDUFA12, TYROBP, EGR1, AKT1, RMI1, ZNF883, ZNF667, HBA2, IQCJ, NFE2L2, SLC9D1, SLC8A2, CENPX, GOLGA8O, INTS8, BUD23, PRELID3A, DCTN3, ZNF253, ITPRID2, PDS5B, KANSL1L, ANTKMT, LPAR1, SNX16, CCDC66, LRRFIP2, C12orf57, KRCC1, CTNNA3, BLTP1, EPDR1, FN3KRP, CIRBP, CAMK1, ENTREP3, TRAPPC2L, CD63, POP7, FNTA, EHD3, AP3B1, ATF7IP2, CPQ, TTC23, TCF12, LMNB2, BCL11B, HHIP, KBTBD3, VWC2, GIPC1, ABCD3, HELQ, COTL1, MDH1, POLR2E, CXXC5, PLP1, FLG, CARNS1, PSMD9, MFAP3L, KCNIP3, LZTS1, VGF, CLUL1, CDC27, PON2, ATF7, ZNF385A, DBI, SGPL1, RTL8C, VCPKMT, CHGA, NDUFA2, CNDP1, GNG4, ISLR, CEP95, ELF2, SYS1, CNOT6L, RBM43, GPX4, LRRC63, CLSTN3, FBXO25, TAGLN3, RIMS3, ZNF782, C11orf96, HRAS, MAFF, ZNF514, ST6GALNAC3, LAMA2, GALNT6, FAM171B, ACOT7, TGFB1, RNPC3, HSPA4L, TMEM121B, ZNF117, CEP70, PXK, CCDC59, ICE2, ATP10D, NOMO1, CALM3, PFDN2, TSPO, FAM114A1, BOLA1, JMJD1C, HNRNPF, TMEM167A, ANK1, CCDC106, CBX7, CHORDC1, CPLX2, ZNF286A, ZNF224, PCP4L1, SNCG, MBOAT2, COX8A, FA2H, SH3D19, LCA5, HEXIM1, ALMS1, PIEZO2, NUDCD3, NRG2, CHI3L1, PURB, KIF6, CCDC85B, BAIAP2, RIMS4, AASDH, RND2, CRABP1, PPP1R3F, FEM1C, FAM43B, MBNL2, IRF2BPL, LRIG3, RNF126, CENPC, FAM228B, FLOT2, RAC3, SOS2, MATN2, ATM, NUDT13, NOSTRIN, TAPBP, GADD45G, SELENOF, PSMB10, TUBD1, CCNA2, POLE, TLCD4, ROMO1, APOBR, VAT1L, PELI3, PRRC2C, SEPTIN3, UQCR11, TTC21B, GAD1, DNAJB4, MPC2, SLC40A1, RGS3, IFI30, POLK, SYT5, FDPS, PAIP2B, RPRM, TREM2, CXCL14, MIPOL1, FAIM, ZMAT1, LATS1, PPP2R5B, KLHL32, NUTF2, NRSN1, ARB2A, SELENOP, NDUFA13, RNF130, HNRNPA0, STOX1, DCLK1, CDC14B, TXNDC16, ADCYAP1, ADGRL4, CNTN2, LRP2BP, FBXO2, HYDIN, RASD1, SLC23A2, NDUFS1, TGFBR2, LAMTOR4, MDM2, RAB7A, MVB12B, ZNF33B, SPOCK2, PSMB4, RAI14, LYST, NGRN, PIGV, CCND1, MTERF1, APOL2, ABCB1, FAXDC2, NAPRT, APOE, EDIL3, TPCN1, CPNE5, KRT6A, DUSP3, CCND2, TMEM240, FLRT1, DYNLL1, SCAND1, ECE2, PCDHGA6, GTF3C3, CCDC62, MPHOSPH9, STYXL1, CPAP, PNMA6F, ORC3, AKAP19, KIF13B, CRNKL1, HAUS6, SLC3A2, PRRT2, DCAF17, ABCA2, LIMK1, PTPRB, MAML1, TUFM, SPOCK3, SOD2, TYW5, ERCC5, RAPGEF3, AFF1, P3H2, EFHD2, ZFYVE16, AGPAT4, CNOT6, ARPC3, PAXIP1, WDSUB1, KIAA1549, IL3RA, TMEM141, ADIPOR2, CCNYL1, PIP4K2A, SOD1, CX3CL1, CAMK2B, SMIM29, CFAP410, INIP, LGALS1, PHLDB1, ATP11B, KCTD4, CARF, DDX6, KCTD13, TAB2, ZNF644, ZNF182, PPP2R1B, CNOT4, ZSCAN16, ARRDC3, MOBP, MEF2D, EDNRB, CLN5, XKR9, S100A16, SIRT6, FOXO4, GRIN1, AHR, BET1L, ARC, FABP3, ETAA1, FLT1, EFNA3, RNASEH2B, RBM3, CAPZA2, SIVA1, OPRM1, HUS1, COX7C, LIN7B, DIRAS2, PGAP1, CCS, PHACTR4, EVI2A, CHLSN, C1QA, ATP2B2, TWF1, SLC26A2, STRBP, FCHO2, PCSK6, SGK3, SMIM32, ZNF503, ZWILCH, PHF3, MARF1, HSPA6, ZFR, COG7, TTC19, ITGA2, ENPP2, SENP6, STAMBP, CYFIP1, CLK1, MAPKBP1, WDR6, PKM, HS6ST1, M6PR, SH3GL3, ARL5A, BIRC2, NOP16, COX11, SV2C, EIPR1, ARHGEF37, TAGLN, CSNK1D, LTN1, ATP6V0E2, CCDC152, PFKFB2, HRK, BAZ2B, XRN1, USF3, TTYH3, ATXN7L3, PET117, ELOVL7, COMMD10, OAS3, CCDC121, WDPCP, SDC3, DICER1, BTBD7, SEPTIN9, ATF2, C10orf90, APBB1, C21orf91, ZDHHC20, DENND5A, ADCYAP1R1, PLPP4, SEMA6A, ANKRD40, SYNPR, LY6E, CCDC7, IER5, PFKM, PRELP, PTPRD, C2orf76, JAKMIP3, TOLLIP, PTGR2, UROD, TTC14, NPTXR, CDH20, SLITRK3, ERBB3, GAPVD1, USP31, RASL10A, PIN1, RAB5C, DNAI4, GUK1, ESRRA, ASXL3, DNAJB1, NSD1, NNAT, NFIB, BHLHE40, ZBED11, AKR1A1, NDUFS6, PAM, ZNRF1, GNB1, PYGB, CHST1, EML1, TTC9B, TF, TXNIP, SPICE1, CAPG, MLF2, PAQR8, ZYX, SCAF1, SLC17A7, NAT14, CNTN3, BLVRB, ZCCHC2, NDUFB9, PGM2L1, SART3, PTPRN, GPC1, ANKRD18A, TMEM135, REEP3, ANAPC11, MORC3, ARL4C, PAPOLA, CLCA4, ZFP37, CTBP2, ITGB1BP1, GPR37, DUSP8, ANLN, FIBIN, PSMC5, SNRNP40, KCTD6, FAR1, BBLN, C1QC, INKA2, FNBP4, PNMA8A, SHC4, CFAP70, PENK, CCDC14, ELK4, FRMD4B, FAHD1, CITED2, METTL22, PRPS1, MED13, FOLH1, ANKRD9, SLAIN2, FMNL2, ARFIP1, ZNF610, MMGT1, GON4L, CDK6, TRA2A, ATP13A2, CCDC117, FAM177A1, POLR2A, TPGS1, FAM131A, PIM3, RPRD2, VPS54, BCAS2, CCDC148, ANKRD16, PURA, ABHD13, AK9, SMAD9, GNG12, NKAPD1, STUB1, ZNF280D, QSER1, GNG7, R3HDM4, ANKRD6, WARS1, CYP2J2, RBL1, NFKBIA, C1S, PSMC3, RAB3A, TAFA2, LSG1, KLF15, MGLL, BMERB1, ATAD2B, SLC6A6, ZC3H14, POLR2L, CDH19, ARF5, ASNSD1, CSNK2A2, TAF11L6, TIMM10B, CASC3, ARPC1B, PTMS, PNRC2, SDHA, ZNF585B, CEP126, PLAAT3, TRPV3, MRFAP1L1, IFNAR2, CDC42BPA, NGLY1, ELOVL1, ZNF135, LIPT1, MTUS1, GRM3, FCHO1, TNS2, SORCS3, PPP4R2, ZNF558, SYT9, SAMD4A, GALNT9, FLI1, DMTF1, NRIP3, PTBP2, CNOT12, ST13, S100A6, PGS1, DNAJC5, FAM135A, TNRC6C, ZDHHC6, CEP162, XBP1, CACNG8, UBXN2A, PLCG1, CALY, PODXL, UBE2I, FAM161A, NR2C1, LZTS3, KIAA1958, EMP2, ADM, HIBCH, PCSK1N, CRACD, CTSB, SNORC, MOG, SMYD5, ZXDC, MLLT11, HSD11B1, TMEM132A, MPZ, CHRM1, CP, BBX, ASPNAT, LRIF1, VAPA, RNF181, UBASH3B, ZNF334, POLE3, OPA3, SUMO3, MARK3, PRKAR1A, PNPO, COBLL1, FAM107B, GADD45B, CBR1, CYBA, CTSZ, FUOM, COPZ1, FBLL1, ANKRD44, PCM1, DOCK10, CDKN2D, SLC6A17, PATJ, RMC1, RFX7, EPG5, HES6, CCNE2, GATD1, FASN, PANK3, KLRC3, TMEM208, INTS6L, CMC4, DOC2A, MAGI2, INTS3, PSMC4, NYAP1, SRSF5, FAM50B, THAP1, KAT6A, DIP2C, PLCL1, NDUFS5, PLPPR1, PMP22, CFAP36, STK38, NPAT, SVOP, ZNF132, ANKS1B, DNAJC2, FKRP, RGMA, INTS6, GPD2, PLEKHH1, TMCC3, MLLT3, MEIS1, ZNF608, USP28, KLHL4, DHX38, ECSIT, ARHGEF17, SLC7A8, EFCAB14, VWF, WDR70, PDK4, MT1G, MAOB, MAP4K5, PNMA2, LHPP, TCP10L, FKBP8, ERP29, BACC1, ATG2A, ZIC5, RDX, SLC22A17, HSPB2, NPY, PARP4, NAPG, PPP1R14A, TRIP11, HHATL, IGFBP5, SULT1B1, P2RX7, EPN1, METTL26, VSTM2L, ZNF302, SLC25A25, CACNB1, TET2, BCL2L13, LHX6, KRT17, APOD, CITED1, ZNF532, SSBP3, ADGRF5, PLEKHO1, ZNF260, PIBF1, STX12, ZNF652, CAPN3, KCNF1, ZNF69, OPCML, TBC1D12, TMEM71, TWF2, CROT, MTRF1, RPRML, MAP1LC3A, STON1, PLD6, AEBP2, FMNL1, PTCHD1, LEPR, POC1B, TIMP1, SLC2A13, OSGEP, TMEM273, KRIT1, FBXO30, SEMA4D, CMTR1, SHOC2, HDGF, NDUFB7, SLC16A1, SPI1, STRN, STX1B, LGALS9, WDR75, PDXP, BACE2, KIAA0586, NR1D1, TRIM59, INVS, SP3, KMT2A, SH3GL1, ARHGAP42, ZCCHC3, MX1, PSMB8, SLC5A11, ODR4, PSMD7, KCNAB2, PGAM1, CREB3, LBR, CENPQ, PDS5A, DCTPP1, SSBP2, PHC3, ZNF638, USE1, COX7A2L, AP1G1, SLC27A6, SH3BGRL3, HES1, TECPR1, SAT1, DCXR, VASP, TPRG1L, COA8, TMEM129, FUT9, CEP350, NOL8, MYOT, STK24, RAP2B, PNMA6A, ARHGDIB, DYNC1I2, NCDN, AURKAIP1, RESF1, GKAP1, NABP2, TRAPPC5, NHLRC2, APLN, SLCO1A2, TEX2, LRRC47, RFFL, KCNH8, PVALB, ACO2, PIK3C2B, FIRRM, PYCR3, ARHGDIG, SHC3, EXOC6B, DNAJA2, SERF2, CRELD2, PPM1A, FBXL15, LIAS, NDRG4, CHPF, ZNF766, UNC5C, B3GALT9, EPHA5, CYSTM1, UGGT2, ENSA, SOS1, SLC25A22, DIPK2A, DIAPH2, UBA6, CLIP2, SBF2, RNF125, LRRC23, PSMD14, CYP4V2, ENO1, MYL6, KCNJ2, MAGED1, HPCAL4, RHBDL2, TRPV1, GATAD1, CFLAR, TAC1, NXPE3, TSGA10, SP9, USPL1, TRIM52, CDK19, SOD3, ADRM1, UTP6, MCM4, VOPP1, COX5B, ZNF577, TSFM, TTLL11, CAMK2N2, TIMM17B, NEO1, NIPBL, CCDC112, UCKL1, EZR, NDUFS7, DIRAS1, ACKR3, ZNF148, CFL2, SMC5, NRN1, BID, RHOBTB1, CD46, ARHGAP29, TMEM144, UPRT, CFH, GNB2, GINM1, NUDT14, AAK1, H2AC6, ANP32B, IL1R1, MOSPD2, RNF13, ID2, ADIRF, ZNF706, G2E3, JUND, GNA13, CLEC2D, LRP2, FCGBP, ATP8B2, YAE1, NAP1L5, NIPSNAP1, CHCHD1, CHAC1, BCL2L2, SCN1B, LMNA, LACC1, MMP17, ARX, PRPF39, DTD1, PTPRN2, TUBA4A, APBB2, TUT4, SVEP1, YJEFN3, ZFTA, LRRC8D, PDPR, LYPLAL1, TMED4, CPLX1, SYT17, GLDN, ZBTB20, PDCD5, SMIM19, ALDH3A2, ABCD4, ARHGAP21, NFATC3, PIAS2, MCRIP1, RNF112, CEP120, CBFA2T2, CBLL1, SNCB, POPDC1, SRD5A3, ATP6V0B, FRA10AC1, ABCG2, CHPT1, ZNF146, ZNF211, DENND6A, LENG8, R3HDM1, ATP5F1E, POLR2F, CORO1A, METTL18, ADAR, UQCC3, OR10A7, SFT2D1, MAN2A2, PPP2R5C, ATP5IF1, MRFAP1, AP3M1, SNN, TMEM63A, MRC2, FER, ADARB2, C2, LRTM2, CRTAC1, P3H1, SLAIN1, SPINT2, NRSN2, GPBP1, MAP3K21, CPT1B, TSPYL1, SCAMP4, OMA1, HEPACAM, ATP5MF, NCBP2AS2, NOXA1, RHOQ, PDZD8, SUMO2, SNRPD1, DGCR2, SLC19A3, ZNF708, SLC12A2, ERCC6L2, IMP3, ZSWIM6, STK3, CALCOCO2, IFI6, POLD1, CLASP2, POC5, DOCK9, SFT2D2, GRAMD2B, SNX21, SUPT20H, PRKCQ, CLTB, SLC16A9, TMEM229A, VEZF1, FASTKD1, TFPT, CCNB1IP1, STXBP3, NR5A2, RALYL, C1orf216, SYT14, ATP5MC1, MLIP, ZNF83, KDM4C, C3, SH3TC1, ZNF654, IRGQ, GSTP1, TYMP, FRYL, SLC9A9, GREB1L, CD74, CCDC184, MIDN, FBXO44, ADAMTS18, ST8SIA1, GCA, PA2G4, NAA38, GAB1, FDX2, SLC25A6, MDM4, BAG2, OTUB1, PKIG, FOXC1, ICAM5, SIRT2, DDX50, LDHD, SELENOT, JPH4, LAP3, PARP12, FXR1, PPA1, PPP2R3B, BAG3, ST7, RANBP3L, ZNF316, CTNNBIP1, SFN, NDUFB6, GOLGA7, SST, SNRNP25, TASOR, PAK2, ATPSCKMT, PTPN12, ZSWIM9, DNPH1, CCK, DST, PFN1, CPNE3, ANGPT1, MED12, PLOD3, ZBTB41, CEP290, ZNF891, NDUFA7, RFX5, COPRS, RFTN2, ARHGDIA, IFI35, TMEM160, SPOPL, MIEN1, RAB3B, CERS2, ERF, RGS16, PMEPA1, SMARCE1, AP4S1, GADD45GIP1, SHTN1, PAX6, DPH1, NSFL1C, SERGEF, ST18, DBT, ZNF808, ANKRD49, ASRGL1, ZUP1, EEIG2, RUSC1, PIGP, BAALC, ISG15, ACAA1, PDZD4, NEURL1, DEPTOR, PRXL2C, STAT4, CCDC71L, LPAR3, SLC52A3, CEP192, EFCAB6, AMZ2, TMEM179, UTP18, SNRPB, CCDC159, REEP2, NDUFC2, ITSN1, CHMP1A, DPY19L4, NCOA1, DTWD1, STK39, ATP6V0C
Column: 401_2026_2981_MOESM1_ESM.xlsx-E4_vs_E3_LB-_L6-Gene

Genes (10): ADCY2, HIPK2, NTRK2, FLRT2, PLOD3, MBP, A2M, VIM, GFAP, HSPB1
Column: 401_2026_2981_MOESM2_ESM.xlsx-E4_vs_E3_LB_Down_L23-Molecules

Genes (25): ENO2, PREPL, VAMP2, ATP1B1, RTN1, CCDC85B, TOMM20, PRKAR1A, PEBP1, SNAP25, YWHAG, MIF, TMSB4X, ENC1, DKK3, CREG2, RGS4, CKB, SELENOW, MAP1B, DNAJC5, CABP1, CALM3, SYT1, CPLX2
Column: 401_2026_2981_MOESM4_ESM.xlsx-EX_E4_vs_E3_LB_L23-Gene

Genes (66): SNCA, ATP6V1B2, SYN2, DKK3, ATP1B1, NCS1, RTN1, CALM3, CDC37, NPDC1, PACSIN1, STK24, SNAP25, ENO2, RTN4, PREPL, PTK2B, ASPNAT, EPHA4, CFL1, BMERB1, IFI6, TSPYL1, RGS4, DNAJC5, CAPZA2, BASP1, SPOCK2, CNOT8, NRGN, RNPC3, AK5, OPTN, CREG2, PSAP, FGF12, PNMA2, SELENOW, CAMK2N1, MAP4, CKB, PRKAR1A, STRBP, ABR, CCK, CABP1, CCDC85B, ATP2B2, MAP1B, ENC1, YWHAG, PRXL2A, RCAN2, NDRG4, NPTN, TMSB4X, FBXW7, PEG3, SLC8A1, NUDT3, NSF, CCDC92, PEBP1, SEC62, FLOT1, ATP6V1A
Column: 401_2026_2981_MOESM4_ESM.xlsx-EX_E4_vs_E3_LB_L4-Gene

Genes (97): IFI6, KIDINS220, PURA, MAP7, MAP4K5, ATP1B1, SERPINI1, NRCAM, JMJD1C, SOD2, ASPNAT, PCSK1N, GUK1, TMSB4X, FBXW7, MKLN1, JUND, SQSTM1, STRBP, GAB1, RBPJ, FLRT2, SOD1, SORBS2, PTMS, DDX24, HERC2, R3HDM1, TIMP2, SLC23A2, FLOT1, ITPK1, BCL2L1, ZBTB38, CAPZA2, NPTXR, ZNF706, SPOCK2, SYN2, MLIP, SLC4A7, SPOCK1, QDPR, SYP, NPTN, NDRG4, PIAS2, PKM, FAM171B, TSPYL1, ABR, CCDC85B, RANBP9, BMERB1, CCDC92, CLIP2, CKB, SNAP91, QSER1, NRSN1, CPLX2, BAALC, NPDC1, NGRN, ZNF638, FAM219A, FXYD6, PTPRS, KIAA0825, BHLHE40, DNAJC6, GAS7, PCDH11Y, AK5, GCC2, ATP6V0C, TOMM20, NDUFA13, PPA1, SCN3A, RNPC3, RTN3, GNB1, AGPAT4, SNCA, ENO2, OLFM1, ENO1, SEC62, STX12, CNOT8, REEP5, PGM2L1, HSPA12A, ATM, ARF1, ZMAT1
Column: 401_2026_2981_MOESM4_ESM.xlsx-EX_E4_vs_E3_LB_L5-Gene

Genes (16): CAMK2N1, CALM3, CPLX2, NDRG4, PSAP, PEBP1, SNAP25, ENO2, BMERB1, VAMP2, R3HDM1, PRKAR1A, PEG3, GUK1, PNMA2, TMSB4X
Column: 401_2026_2981_MOESM4_ESM.xlsx-EX_E4_vs_E3_LB_L6-Gene

Genes (66): PRRC2C, KLHL2, ENO1, NPTN, CPLX2, NDRG4, CNBP, HNRNPA3, FTH1, UCHL1, OLFM1, GNAI1, LY6E, SOD1, EPHA4, NTRK2, PTMS, MAP1B, EIF4A1, CCDC85B, ITSN1, ITM2C, DIRAS2, TAPBP, RGS4, TMSB10, ASPNAT, PRKAR1A, HPRT1, GNB1, CFL1, ATP6V1B2, SV2A, PNMA2, CALM3, PCSK1N, ENO2, ATP1B1, PRXL2A, PKM, AK5, CKB, FLOT1, OPTN, GUK1, SV2B, SNAP25, MAP4, RTN4, ENC1, TSPYL1, YWHAG, STXBP1, SNCA, PLEKHA5, NUDT3, PEBP1, NCDN, DDX24, PSAP, CAMK2N1, SELENOW, JPH4, R3HDM1, ABR, CLIP2
Column: 401_2026_2981_MOESM4_ESM.xlsx-EX_E4_vs_E3_LBsur_L23-Gene

Genes (71): ABR, RTN4, LRRC7, ASPNAT, CALM3, SYT1, ENO2, CACNA1D, P2RX7, CKB, CLSTN1, MLIP, IFI6, UCHL1, FUT9, ENC1, SLITRK5, SH3GLB1, RNPC3, CCDC92, YWHAG, NUDT3, ATP6V1B2, PCSK1N, QDPR, CREG2, FXYD6, FTH1, NPTN, KIF5C, TPM1, PTPRS, PEG3, GAP43, CCDC85B, TSPYL1, GNB1, PTMS, SPOCK2, RGS4, R3HDM1, PACSIN1, JMJD1C, ITSN1, TPPP, CFL1, PNMA2, GAS7, BASP1, LRRTM4, SPOCK1, NDRG4, SMAP2, BEX3, MDM4, BMERB1, UNC80, DKK3, TMSB4X, PRKAR1A, MAP1B, MDGA2, RCAN2, CAPZA2, DNM1, CABP1, PSAP, SOD1, CCK, SORBS2, FBXW7
Column: 401_2026_2981_MOESM4_ESM.xlsx-EX_E4_vs_E3_LBsur_L4-Gene

Genes (221): DNAH7, ARHGAP21, DYNC1I1, CEP112, ABR, PURA, RGS4, LRRTM4, GNB1, LRRC8B, STX6, NPTXR, R3HDM1, OLFM1, TSGA10, RAP1GDS1, SPOCK2, WARS1, CLIP2, PLEKHA5, OSBPL10, USP31, DKK3, PTPRT, APLP1, PRKAR1A, APP, PTMS, MLIP, ELMO1, DCAF6, SMAP2, TXNDC16, CDC42SE2, FMN1, BAALC, DNAJC5, SYT14, LYST, EPS15, FTH1, HSPA12A, NFIB, BMERB1, DYNLL1, SDC3, RNF220, KCND3, RNPC3, NDUFV2, KIFAP3, POLR2F, NPDC1, NPTN, CNOT6L, WDR70, KIF3A, MYL6, ZNF146, NCDN, CEP126, ZNF148, STXBP5L, PIAS2, ACYP2, MKLN1, ATM, NAV3, NIPSNAP2, AEBP2, VAMP2, DDX24, MED13L, DNAJC6, MIS18BP1, NFIX, UNC80, STRBP, OSTF1, ZNF708, CIRBP, PATJ, DIRAS2, RHOB, HECTD2, SLC2A13, ENO1, MGLL, ABAT, NLGN1, JMJD1C, TMEM59, ATP6V1B2, GABRG3, REEP3, GUK1, CPEB4, SORBS2, SLC3A2, TTYH1, TSPYL1, OPCML, MDM4, WDPCP, HSPE1, ITSN1, SIPA1L1, APBA2, TIMP2, CCDC85B, FXYD6, ASPH, GNB5, EGLN1, LRRC4C, NELL2, DNAJB1, LRFN5, STOX2, FBXW7, SLC4A7, CCDC92, GNAO1, STK24, CAMK2G, AKAP12, CHORDC1, RNF150, RHOBTB1, MMP16, KCNAB2, FAM135A, CAPZA2, KCTD8, RAB7A, SERF2, PFKP, IFI6, PAM, CHN1, FAM171B, LRRC7, MARCKS, NDUFA13, PDXK, ZFYVE16, CLK1, SOD1, PEG3, CPLX2, PCSK1N, BCL2L1, DCLK1, GAS7, ITPK1, SQSTM1, KIAA1549, LGALS1, TAPBP, CNTN3, GLRB, PRMT2, IFNAR1, QDPR, NEO1, KSR2, BHLHE40, NRSN1, HNRNPA2B1, ARMC9, ZFPM2, PTPN12, NGRN, EVI5, TAFA2, ATP6V0C, SOD2, KCTD16, GNAQ, ICA1L, GABRA4, ATP6V1A, PPA1, RAD21, PFN1, PNMA2, PTPRS, C2CD5, GRIA4, AK5, PRRC2C, SELENOW, BAIAP2, ASRGL1, FCGBP, STX12, AFF2, SLC41A2, PTPRR, LONRF2, TAB2, AJAP1, PTCH1, SLC23A2, ADAR, UGCG, UNC13C, UCHL1, HK1, UNC79, KIDINS220, RNF19A, CAMK2N1, PKM, ATG7, HPRT1, MAGI2, SCAI, GAB1, NOVA1, QSER1
Column: 401_2026_2981_MOESM4_ESM.xlsx-EX_E4_vs_E3_LBsur_L5-Gene

Paper: PMC12835040 (part 3 of 6)
